Paper: PMC13635605
Gene lists read by software from the paper's tables and supplementary files (Rummagene). Names were converted to human gene symbols, whatever the organism studied; row order is not kept.

Column: v1.xml-Table_1-Gene
Genes (7): BRAF FANCA NF1 NRAS PTEN TP53 TSC1

Column: v1.xml-Table_2-Gene
Genes (6): BRAF FANCA NF1 NRAS PTEN TP53

Column: PATH-270-380-s001.docx-3-Gene
Genes (25): ANKRD11 ATR CDK12 CHEK2 ERBB2 FAT1 H1-2 INPP4A IRS2 KAT6A KDR KLF4 MAP3K14 MCL1 MYD88 NOTCH2 NOTCH3 NRG1 POLR1G RAF1 RB1 SOX10 SPEN XPO1 ZFHX3

Column: PATH-270-380-s001.docx-4-Cell_line_Gene
Genes (295): ABL1 ABL2 ACVR1 ACVR1B ADGRA2 AKT2 AKT3 ALK AMER1 ANKRD11 APC ARAF ARFRP1 ARID1A ARID1B ARID2 ASXL1 AURKA AXL B2M BAP1 BARD1 BBC3 BCL10 BCL2 BCL2L11 BCL6 BCOR BLM BRAF BRIP1 BTG1 CALR CARD11 CASP8 CCN6 CCND1 CCND3 CCNE1 CD274 CD276 CD79A CDC73 CDK4 CDK6 CDKN1A CDKN2A CDKN2B CHD2 CHEK2 CIC COP1 CRKL CSF1R CSNK1A1 CTNNA1 CTNNB1 CUL3 CUX1 DAXX DCUN1D1 DDR2 DDX41 DICER1 DNMT1 DNMT3B DOT1L E2F3 EGFL7 EGFR ELOC EP300 EPHA3 EPHA7 ERBB4 ERCC1 ERCC2 ERCC5 ESR1 ETV1 ETV4 ETV5 ETV6 EWSR1 EZH2 FANCC FANCE FANCG FANCI FANCL FGF1 FGF10 FGF19 FGF3 FGF4 FGF7 FGF8 FGFR1 FGFR3 FH FRS2 FUBP1 FYN GABRA6 GATA1 GATA3 GATA4 GATA6 GID4 GLI1 GNA13 GNAQ GNAS GREM1 GRM3 H1-2 H2BC5 H3-3B H3-4 H3-5 H3C2 HGF HNRNPK HOXB13 HSD3B1 IDH2 IFNGR1 IGF1 IGF1R IGF2 IKBKE IKZF1 IL10 IL7R INHA INHBA INPP4A IRF4 IRS1 IRS2 JAK1 JAK2 JAK3 KAT6A KDM5C KEAP1 KEL KIF5B KLF4 KLHL6 KRAS LAMP1 LATS1 LRP1B LYN LZTR1 MAGI2 MALT1 MAP2K1 MAP2K4 MAP3K1 MAP3K13 MAP3K14 MAP3K4 MAPK1 MCL1 MDC1 MDM4 MEF2B MET MGA MITF MLH1 MLLT3 MSH2 MSH3 MST1R MYB MYC MYD88 NAB2 NBN NCOA3 NCOR1 NF1 NF2 NKX3-1 NOTCH1 NOTCH2 NOTCH3 NOTCH4 NRAS NRG1 NTRK1 NTRK2 NTRK3 NUTM1 PAK5 PARP1 PAX3 PBRM1 PDCD1 PDCD1LG2 PDGFRB PDK1 PIK3C2B PIK3C2G PIK3C3 PIK3CA PIK3CG PIK3R1 PIK3R2 PIM1 PLK2 PMAIP1 PMS1 PMS2 PNRC1 POLD1 PPARG PPM1D PPP2R1A PPP2R2A PPP6C PRDM1 PREX2 PRKCI PRKDC PRKN PTCH1 PTPN11 PTPRD PTPRS PTPRT QKI RAC1 RAD21 RAD50 RAD51 RAD51B RAD51C RAD52 RAF1 RANBP2 RASA1 RBM10 RECQL4 REL RHEB RHOA RICTOR RIT1 ROS1 RPS6KB2 RUNX1T1 SDHA SDHB SDHC SF3B1 SH2B3 SH2D1A SMAD2 SMAD3 SMAD4 SMARCA4 SMARCD1 SMO SOX17 SOX2 SPEN SPOP SPTA1 SRC STAG1 STAT4 SYK TBX3 TENT5C TGFBR1 TMEM127 TNFAIP3 TNFRSF14 TOP1 TRAF2 TRAF7 TSC1 TSHR VEGFA XPO1 XRCC2 YES1 ZBTB2 ZNF217 ZNF703 ZRSR2

Column: PATH-270-380-s001.docx-6-HGNC_symbol
Genes (69): ABLIM3 ACOX3 ANKRD11 ATF7 ATF7-NPFF ATR AXIN2 BRAF CCDC66 CDK12 CHEK2 CIMAP1D CYP21A2 ERBB2 FANCA FAT1 FGFR2 GK2 GP2 GRIN2A GRM3 GSC2 H1-2 HSD3B1 IARS2 ICOSLG IGHMBP2 INPP4A IRS2 ITIH5 KAT6A KDR KLF4 KLK14 KRT12 LRP1B MAP3K14 MCL1 MSH6 MYD88 NF1 NOTCH2 NOTCH3 NRAS NRG1 NUTM1 PAH PDGFRA PGR POLR1G PREX2 PRRG3 PRRT1 PTEN RAF1 RB1 RYR1 SCUBE2 SOX10 SPEN TERT TET1 THBS1 TNFRSF13B TP53 TSC1 TYRP1 XPO1 ZFHX3
